Paper: PMC10878542
Gene lists read by software from the paper's tables and supplementary files (Rummagene). Names were converted to human gene symbols, whatever the organism studied; row order is not kept.

Column: 1984-3143-ar-21-1-e20230110.nxml-Table_3-Gene
Genes (23): ANAPC13, ANKUB1, ATP1A1, CEP63, DNAH7, EPHB1, EVA1C, IWS1, MAN1A2, MYO7B, NMI, NRP2, NYAP2, ORC2, PIK3R3, PLCH1, ROBO1, RSRC1, SMARCAL1, SPAG17, TBX15, TMPRSS15, WWTR1

Column: 1984-3143-ar-21-1-e20230110.nxml-Table_3-Gene_1
Genes (23): AGMO, ART3, BST1, CEMIP2, CLCN3, EML5, EPHA5, FRAS1, HS1BP3, IFT172, LBH, NCKAP1, NPNT, OCSTAMP, PRKDC, RERG, RIMS1, SGCD, SPIDR, TOGARAM2, TRIM55, XRN2, ZNF292

Column: 1984-3143-ar-21-1-e20230110.nxml-Table_3-Gene_2
Genes (24): ADAMTS18, ATP2B2, AZI2, CCDC33, CTNNA3, DCDC2, DOCK2, EGFR, FBXW8, INSYN2B, JPH1, KCNB2, LYZL4, PREX2, RALGPS2, RBMS3, RNF180, SGK3, SLIT3, SNTB1, STIM1, TTC39C, ZC3H12C, ZCWPW2

Column: 1984-3143-ar-21-1-e20230110.nxml-Table_4-Gene
Genes (11): ADCY1, CBS, EBF1, FRAS1, IFI44, MYLK, PALMD, PPP2R2C, SLC2A9, TNS3, WDR1

Column: 1984-3143-ar-21-1-e20230110.nxml-Table_4-Gene_1
Genes (12): CUX2, FBN1, FNTB, KIZ, LRBA, MYH14, MYO16, PRKCH, RALGAPA2, RBM19, SYT9, XRN2

Column: 1984-3143-ar-21-1-e20230110.nxml-Table_4-Gene_2
Genes (16): ATG7, CRISP1, DNAH2, DOCK2, GAREM1, INSYN2B, LIPA, P3H4, PARN, PKHD1, PTPRG, RBM20, RNF180, SHANK1, SORCS1, TNFRSF11A
